Gene lists read by software from the paper's tables and supplementary files (Rummagene). Names were converted to human gene symbols, whatever the organism studied; row order is not kept.

Genes (9): C6 C2 C5 C3 C9 TWF1 C4A C7 SEMA4D
Column: v1.xml-Table_1-Code

Paper: PMC6411136
